Paper: PMC12659618
Source: Rummagene, which extracts columns of genes from supplementary tables. Genes are given as human symbols even where the study used another organism, and not in the table's order.

Column: 40364_2025_866_MOESM6_ESM.xlsx-Supplementary_Table_2-Genes
Genes (76): ADARB1, ARHGEF3, BCAR3, CALD1, CAV2, CD44, CELF2, CFL2, CHP1, CITED2, COL12A1, CPEB4, CXXC5, DDI2, DDIT4, DUSP5, EGR1, EMC1, EPAS1, FGF7, FLRT3, FN1, FOS, GFPT2, GOLGA4, GREM1, HIPK3, HNMT, IQGAP2, ITGA3, ITGA6, ITGA8, ITGB8, KLF13, LEPROTL1, LOX, MAGT1, MAP3K2, MAP3K5, MBNL1, MDGA2, MEF2C, MYO10, NDUFB9, NID2, NRIP1, PCGF5, PDE4B, PDE7B, PNRC1, PON2, PTPRZ1, PURA, PXN, QKI, RAP2A, RBM47, REPS2, RORA, RORB, RREB1, SDC2, SESN3, SLC30A1, STX11, SUMO3, SYPL1, TANC1, TMED5, TMEM106B, TMSB4X, TSPAN14, VAMP3, YAP1, ZBTB18, ZBTB20

Column: 40364_2025_866_MOESM6_ESM.xlsx-Supplementary_Table_2-Unnamed_11; 40364_2025_866_MOESM6_ESM.xlsx-Supplementary_Table_2-Unnamed_34
Genes (57): ADARB1, ARHGEF3, CALD1, CAV2, CD44, CELF2, CEP85L, CHP1, CITED2, COL12A1, CPEB4, CRIM1, CXXC5, DDI2, DDIT4, EGR1, EPAS1, FGF7, FLRT3, FN1, FOS, GFPT2, GOLGA4, GREM1, IL13RA1, ITGA3, ITGA6, ITGA8, ITGB8, LOX, MAGT1, MAP3K5, MEDAG, MEF2C, NFIA, NRIP1, PDE4B, PDE7B, PTPRZ1, PXN, QKI, RAP2A, REPS2, RORA, RREB1, SDC2, SLC30A1, STX11, SUMO3, TMED5, TMEM106B, TMSB4X, TSPAN14, VAMP3, YAP1, YWHAG, ZHX2

Column: 40364_2025_866_MOESM6_ESM.xlsx-Supplementary_Table_2-Unnamed_12; 40364_2025_866_MOESM6_ESM.xlsx-Supplementary_Table_2-Unnamed_35
Genes (43): ADARB1, CAV2, CD44, CEP85L, CHP1, CITED2, COL12A1, CPEB4, CRIM1, DDIT4, DUSP5, EGR1, FGF7, FLRT3, FN1, FOS, HIPK3, HNMT, ITGA6, ITGA8, MAP3K5, MBNL1, MEDAG, MEF2C, NRIP1, PDE4B, PTPRZ1, PURA, PXN, QKI, RAP2A, REPS2, RORA, RORB, RREB1, SDC2, STX11, TMED5, TMEM106B, TMSB4X, VAMP3, YWHAG, ZNF217

Column: 40364_2025_866_MOESM6_ESM.xlsx-Supplementary_Table_2-Unnamed_13; 40364_2025_866_MOESM6_ESM.xlsx-Supplementary_Table_2-Unnamed_36
Genes (23): CAV2, CD44, CHP1, CITED2, CPEB4, CRIM1, CXXC5, FLRT3, FN1, IL13RA1, ITGB8, MEF2C, NID2, NRIP1, PTPRZ1, RORA, STX11, TMED5, TMSB4X, VAMP3, YWHAG, ZHX2, ZNF217

Column: 40364_2025_866_MOESM6_ESM.xlsx-Supplementary_Table_2-Unnamed_14; 40364_2025_866_MOESM6_ESM.xlsx-Supplementary_Table_2-Unnamed_37
Genes (13): ADARB1, CITED2, CRIM1, FN1, HIPK3, ITGA6, MAP3K5, MEF2C, PCGF5, PDE4B, PXN, RORB, VAMP3

Column: 40364_2025_866_MOESM6_ESM.xlsx-Supplementary_Table_2-Unnamed_15; 40364_2025_866_MOESM6_ESM.xlsx-Supplementary_Table_2-Unnamed_38
Genes (11): ADARB1, CITED2, DDIT4, EPAS1, FN1, HIPK3, KLF13, MAP3K5, NID2, RORA, RREB1

Column: 40364_2025_866_MOESM6_ESM.xlsx-Supplementary_Table_2-Unnamed_16; 40364_2025_866_MOESM6_ESM.xlsx-Supplementary_Table_2-Unnamed_39
Genes (8): CD44, CITED2, ITGB8, MDGA2, NRIP1, PCGF5, RORB, ZBTB20

Column: 40364_2025_866_MOESM6_ESM.xlsx-Supplementary_Table_2-Unnamed_17; 40364_2025_866_MOESM6_ESM.xlsx-Supplementary_Table_2-Unnamed_40
Genes (7): CPEB4, EPAS1, FOS, MAP3K5, RORA, VAMP3, ZBTB20

Column: 40364_2025_866_MOESM6_ESM.xlsx-Supplementary_Table_2-Unnamed_18; 40364_2025_866_MOESM6_ESM.xlsx-Supplementary_Table_2-Unnamed_41
Genes (5): CITED2, CPEB4, RORB, RREB1, ZNF217

Column: 40364_2025_866_MOESM6_ESM.xlsx-Supplementary_Table_2-Unnamed_19; 40364_2025_866_MOESM6_ESM.xlsx-Supplementary_Table_2-Unnamed_42
Genes (6): CXXC5, EBF1, FGF7, FOS, MAP3K5, RORB

Column: 40364_2025_866_MOESM6_ESM.xlsx-Supplementary_Table_2-Unnamed_20; 40364_2025_866_MOESM6_ESM.xlsx-Supplementary_Table_2-Unnamed_43
Genes (6): CXXC5, GREM1, NFIA, RORA, RREB1, ZBTB20

Column: 40364_2025_866_MOESM6_ESM.xlsx-Supplementary_Table_2-Unnamed_21; 40364_2025_866_MOESM6_ESM.xlsx-Supplementary_Table_2-Unnamed_44
Genes (6): FGF7, NFIA, RORA, RORB, RREB1, ZNF217

Column: 40364_2025_866_MOESM6_ESM.xlsx-Supplementary_Table_2-Unnamed_22; 40364_2025_866_MOESM6_ESM.xlsx-Supplementary_Table_2-Unnamed_45
Genes (5): FOS, ITGB8, NFIA, NRIP1, RORB

Column: 40364_2025_866_MOESM6_ESM.xlsx-Supplementary_Table_2-Unnamed_23; 40364_2025_866_MOESM6_ESM.xlsx-Supplementary_Table_2-Unnamed_46
Genes (5): FOS, ITGA6, NRIP1, PURA, RREB1
